Source: Rummagene, which extracts columns of genes from supplementary tables. Genes are given as human symbols even where the study used another organism, and not in the table's order.

Genes (6): PPP2R5A BUB1B PLK1 MAD2L1 CDC20 BUB1
Column: bat038.nxml--Protein_Form_2
Caption: represents phosphorylation-state–specific PPIs. The BUB1B network contains 10 such interactions, which are listed in **Table 3**  Phosphorylation-state–specific PPIs in the human BUB1B networkPLK1BUB1CDC20PPP2R5ABUB1BMAD2L1

Paper: PMC3675891
